Paper: PMC13038193
Source: Rummagene, which extracts columns of genes from supplementary tables. Genes are given as human symbols even where the study used another organism, and not in the table's order.

Column: jci-136-198193-s322.xlsx-Figure_3-Unnamed_2
Genes (59): AKT1, AKT2, APC, AR, ARID1A, ATM, ATRX, AXIN1, AXIN2, BARD1, BRAF, BRCA2, BUB1, BUB1B, CDH1, CDK12, CDK4, CDKN1B, CHEK2, CTNNB1, EGFR, ERCC3, ERCC4, ERCC5, ERCC6, FANCA, FANCI, FANCM, FGFR2, HNF1A, JAK1, MAP2K2, MAP3K1, MAP4K3, MDM2, MLH3, MRE11, MSH2, MSH3, MSH6, MYC, NBN, PALB2, PIK3CA, PIK3R1, PMS2, PRKDC, PTEN, RAD50, RAD51C, RB1, RET, SPOP, STK11, TNFRSF14, TP53, WRN, WT1, XRCC3

Column: jci-136-198193-s322.xlsx-Figure_3-Unnamed_7
Genes (53): AKT1, AR, ATM, ATR, ATRX, AXIN2, BRCA2, BUB1B, CDH1, CDK12, CDK4, CDKN1B, CDKN2A, CHEK2, CTNNB1, ERBB3, ERCC2, ERCC4, ERCC5, ERCC6, FANCA, FANCI, FGFR3, JAK1, MAP2K4, MAP4K3, MDM2, MLH1, MLH3, MSH6, MYC, MYD88, NF1, NOTCH1, NTRK1, PALB2, PDGFRA, PIK3CA, PIK3R1, PMS2, PRKDC, PTEN, RB1, SMARCA4, SMARCB1, SPOP, SRC, TNFRSF14, TP53, TSC2, WRN, WT1, XRCC3
